Gene lists read by software from the paper's tables and supplementary files (Rummagene). Names were converted to human gene symbols, whatever the organism studied; row order is not kept.

Genes (67): ZNF365, PDLIM5, ZCWPW2, PREX1, MYEOV, PLA2G6, TYR, HLA-DQA1, MSMB, KANSL1, CHD3, CCHCR1, STMN3, PAX8, SPG7, FOXP4, ATAD5, NEK10, SPINT2, RFX6, FGFR2, HLA-B, AGER, TP53, ZBTB46, PTHLH, GGCX, ANKRD24, RAD51B, FLACC1, PARP1, MLLT10, CCND1, SLC22A3, CDYL2, ESR1, TERT, ZBTB38, EIF3H, EOMES, MIER3, ANXA9, FANCA, SMAD7, TENM2, MRTFA, TOX3, PIK3C2B, KLK2, AIF1, CYBRD1, HNF1B, THADA, CBFA2T2, BIK, CCDC170, FTO, HNF4G, SLC22A31, CCNE1, STN1, PRKCI, NSF, CMSS1, LMTK2, EBF1, JAZF1
Column: 41467_2020_18246_MOESM6_ESM.xlsx-Supplementary_Data_4-Unnamed_4
Caption: all associated cancers, and an overall pleiotropic P < 5 × 10−8 (Supplementary Data **4**)  Supplementary Data 4

Genes (8): FAM227B, ADGRV1, PAX8, RORA, RAPGEF4, ECRG4, DLC1, PBX2
Column: 41467_2020_Article_18246.nxml--Gene
Caption: We found 2**1**  Previously unreported genome-wide significant loci from meta-analysis of UKB and GERA SNPs for each cancer siteCASC15IntergenicFAM227BPAX8PBX2Upstream of ODF1C2orf40RORA5′UTR of RD3DLC13′UTR of TP53ADGRV15′UTR OF CDKN2ARAPGEF4

Genes (57): CARD9, ECRG4, PDCD6IP, LHFPL3, RORA, MYOCD, CDH18, TLE1, NELL1, RAB38, CCDC38, PBX2, MKLN1, LARP7, NTM, NRG3, TRMT61A, RGS7, BSN, RSPO2, ADGRV1, SAMD5, NRXN3, PREX1, MNAT1, TRPM1, SRPK2, RGL1, DNAAF10, MCPH1, FABP12, MEGF11, SLC12A3, POLA2, ABLIM2, ACYP2, LOC105374298, ZCWPW2, GINS2, RERGL, PAX8, CCDC192, DLC1, ACTL8, AHR, SLC25A26, SPMAP2L, ZBTB46, RAPGEF4, FAM227B, BPIFB1, MEGF10, MAST2, ARMH3, RMDN2, CELSR1, SIGLEC15
Column: 41467_2020_18246_MOESM3_ESM.xlsx-Supplementary_Data_1-Unnamed_5
Caption: there were nine previously unreported variants associated with cancers at P < 5 × **1**  Supplementary Data 1

Genes (12): HSPA1B, C2, ITGA6, HLA-DRB1, SPRY4, SSPN, TET2, SLC45A2, FGFR2, SATB2, HLA-DQA1, ZBTB7B
Column: 41467_2020_18246_MOESM7_ESM.xlsx-Supplementary_Data_5-Unnamed_4
Caption: an increased risk for some cancers but a decreased risk for others. We found 1**5**  Supplementary Data 5

Paper: PMC7473862
